Paper: PMC6400532
Source: Rummagene, which extracts columns of genes from supplementary tables. Genes are given as human symbols even where the study used another organism, and not in the table's order.

Column: JEM_20180823_TableS1.xlsx-TableS1A-Unnamed_0; JEM_20180823_TableS1.xlsx-TableS1A-Unnamed_1
Caption: Table S1 (Excel file)
Genes (141): C5, PRIM1, CA11, SMOC1, TGFBI, FCGR2A, EVA1C, BRIP1, FOXM1, ASF1B, RIBC2, TTK, HELLS, FAM131B, ADAMTS14, NLE1, POLA1, KIF15, KIF2C, CHAF1B, SERTAD4, CLSPN, KIF26B, TOP2A, TYMS, CADM1, PLEKHB1, CALD1, MCM10, LRRTM1, FJX1, PTPRD, DIAPH3, ABCC4, OBSL1, CDCA7L, TP73, ASPM, NUF2, CCDC40, C18orf54, FOXRED2, SPEF2, FAM111B, ZNF496, GINS1, SERPINF1, STMN1, BLM, NANOS1, LOXL3, PIMREG, DMD, HJURP, SKA3, VGLL1, GPSM1, CD70, SLC38A5, PLK4, PTCHD4, WDHD1, SLITRK6, KIF20A, TCF4, PRKCG, BRCA1, CTSF, ANOS1, ARNT2, PRR11, FBLN1, CNTLN, MTURN, PSRC1, MMS22L, ART3, ASIC1, SLC2A3, RUNX2, FGD3, TMEM132A, EFNB3, SMO, TMEM71, ARID5B, GAS7, CELSR2, FANCB, ESPL1, SLC7A2, RASSF5, GUCY1A1, SCARA3, ANKRD1, KCNAB2, SCN8A, CENPF, SV2B, GPR65, CDC25C, MCM7, YPEL1, MKI67, RETNLB, TACC3, NFATC2, RGCC, RTKN2, KIFC1, FYN, NDC80, ETNK2, SPNS3, B3GALNT1, MEGF6, BUB1B, TGIF2, PHLDB2, SYNPR, KIF22, EDA2R, FANCG, KIF14, RASGRF1, TRIP13, HEG1, LRRN4, NUSAP1, MYBL1, AASS, SRGAP2, FSTL1, CNTRL, REEP2, NAV2, MCAM, RANBP17, CCL26, GABRP, HMGB2

Column: JEM_20180823_TableS1.xlsx-TableS1B-Unnamed_0
Caption: Table S1 (Excel file)
Genes (100): TSPAN7, CRYM, EFEMP2, SVOPL, OR51E1, HSD11B2, VAV3, RGS11, PLA2G4D, TERT, CHN2, STUM, HCK, SLC39A5, PTPRO, DACT1, CPXM2, FRMD3, ADAM19, ID3, GPER1, CA8, ID4, SHISA6, SLC18A1, VEGFA, WNT6, PTGDR, DCLK2, HSD3B1, IRX2, NDRG2, ARG2, GPR15LG, SLC6A3, ADH1C, KIAA0319, CKB, CALCA, HR, PLA2G4A, VWA5B2, APBA1, AQP2, SELENBP1, ITLN1, ADAMTS9, ST6GAL2, RGS13, ILDR2, SMAD7, ID1, ZG16, MT1E, TPH1, ATOH8, PTCHD1, FYB1, ST18, AKAP7, NELL1, SLC38A11, NCAM1, SH2D6, CCDC183, HAS2, DISP2, YBX2, POU2AF2, RAI2, PDIA2, DAPK2, A1CF, AIFM3, BICC1, SH3TC1, PPFIA4, PGM5, LCN15, SULT2B1, PCYT1B, ADAMTSL2, PLA2G2E, PMFBP1, DPEP1, SAMD11, PPP1R3C, FAM234A, KAZALD1, MTMR11, SLC9A3, CHGA, RET, OPRD1, POU2AF3, FCGBP, CDKN1C, BMX, MAN1A1, AXDND1

Column: JEM_20180823_TableS1.xlsx-TableS1C-Unnamed_0; JEM_20180823_TableS1.xlsx-TableS1C-Unnamed_1
Caption: Table S1 (Excel file)
Genes (38): MLH1, HSPA14, EIF2D, ATG3, UTP25, SPG11, MEPCE, NIPSNAP3A, KCNN4, CDKN2AIP, PDCD5, ACOT13, IQGAP3, LPCAT1, CTSH, DNMT1, COX6C, PRPF4, AP4B1, PDP1, RRM2, PATJ, MRPS31, UHRF1, PM20D2, DSC1, DDX20, COQ6, NCAPG, MPG, CD44, MRPL45, FEN1, EARS2, MRPL19, COQ8A, TFAM, PPWD1

Column: JEM_20180823_TableS1.xlsx-TableS1D-Unnamed_0
Caption: Table S1 (Excel file)
Genes (167): C2CD5, ACOT11, NUP85, LSM6, TRIM47, TRIM26, NOL9, CEBPZ, PAN2, BRAT1, AKAP8, TSPO, UNG, CHDH, TRAPPC9, DDX46, GNA13, GPA33, USP34, CTDP1, SCAP, KIAA1671, CTNNBL1, ADH1A, SLC4A7, PARN, SMC3, LRP1, SFSWAP, AFTPH, MAGT1, EPHB2, SF3B2, MORC3, PYCR3, ERC1, ALYREF, EIF2B1, POLR2B, CCDC51, RBMX, PTRHD1, CBX3, AKR1B10, ZFR, RFX1, DHFR, WDR44, STK11IP, NUP37, FHOD1, ALDH1A1, THOC6, CD109, GLMN, F11R, GTF2I, SELENOH, SURF1, MED17, SEL1L3, POLRMT, GMIP, CA9, TCOF1, MICAL1, P4HA1, OGA, TP53BP1, PPFIBP2, MCMBP, NCOR2, VPS13D, SMARCAD1, OPLAH, LYPLA2, BRIX1, LYAR, RAPGEF6, SCO1, USP48, SNTB1, ADNP, NEO1, ACSL5, DIP2B, CCAR2, EPS15, DHX30, STARD10, RFC3, SORL1, MAL2, PAXX, SCD, PPIP5K2, CHERP, CES2, RFC2, CRAT, SARNP, NAA10, GOLIM4, PCF11, USP25, NUP50, NBN, PLXNA2, PAIP1, RPA2, ENPP3, SHPK, CHD7, PEX1, HDGFL2, CLMN, WAPL, XRCC1, USP7, SRC, CIC, PRXL2A, PRP4K, SART3, HMGCS2, CLPX, WASL, PRUNE2, PIGT, LPCAT2, FAM234A, NUP54, CDK13, ARIH1, MSH3, VPS13C, TBC1D8B, SH3D19, HSPBP1, TRIM24, LRWD1, RPRD2, UROD, REPIN1, RNF40, DIAPH2, WASHC4, MAP2K6, APAF1, IDH2, PHKA2, SNU13, TBC1D23, SLC16A1, TAF4, GLB1L2, TMX2, GALT, WDR11, PLA2G4A, TRPM4, PFKFB2, DPP4, CEMIP, SMARCA5, TRAPPC11, SYNRG

Column: JEM_20180823_TableS1.xlsx-TableS1D-Unnamed_1
Caption: Table S1 (Excel file)
Genes (158): CTDP1, CD109, SNU13, CHD7, CEMIP, TRPM4, NUP50, UROD, PPIP5K2, POLRMT, SRC, GLMN, PRP4K, CDK13, DIP2B, ALDH1A1, MAP2K6, BRIX1, SCAP, CHERP, PFKFB2, EPHB2, ENPP3, SART3, SLC4A7, CA9, STK11IP, C2CD5, PAXX, MAGT1, SCO1, NUP37, MCMBP, ZFR, MICAL1, LYPLA2, APAF1, SARNP, SHPK, NCOR2, CCDC51, UNG, CES2, PLA2G4A, VPS13C, USP48, HDGFL2, RAPGEF6, POLR2B, TSPO, AFTPH, TMX2, LYAR, PRUNE2, SH3D19, WDR44, BRAT1, PAN2, RNF40, PTRHD1, DPP4, TRIM47, P4HA1, LPCAT2, USP34, USP25, WASL, OGA, DIAPH2, MORC3, FHOD1, SFSWAP, MSH3, NUP54, GPA33, GLB1L2, TCOF1, FAM234A, TBC1D8B, NBN, RFX1, GNA13, PIGT, PYCR3, REPIN1, ACSL5, TBC1D23, ADNP, RFC2, LSM6, GALT, PHKA2, NUP85, HSPBP1, OPLAH, DHX30, SMC3, EIF2B1, CLMN, LRWD1, RFC3, CRAT, IDH2, PAIP1, TP53BP1, TAF4, SNTB1, USP7, CTNNBL1, LRP1, SCD, HMGCS2, ACOT11, GOLIM4, CCAR2, GMIP, WDR11, SORL1, GTF2I, DDX46, CEBPZ, MED17, STARD10, PEX1, VPS13D, NOL9, WASHC4, TRAPPC9, NAA10, DHFR, WAPL, PCF11, SEL1L3, SMARCAD1, AKAP8, ERC1, PRXL2A, SELENOH, ALYREF, TRIM24, CHDH, CLPX, AKR1B10, CIC, SF3B2, EPS15, SMARCA5, KIAA1671, CBX3, TRAPPC11, MAL2, NEO1, ARIH1, RPA2, RPRD2, F11R, PPFIBP2, THOC6

Column: JEM_20180823_TableS3.xlsx-Table_S3A-Unnamed_0
Caption: Table S3 (Excel file)
Genes (11): DDX20, NCAPG, TFAM, PM20D2, PDCD5, CD44, NIPSNAP3A, FEN1, MLH1, ACOT13, DNMT1

Column: JEM_20180823_TableS3.xlsx-Table_S3B-Unnamed_0
Caption: Table S3 (Excel file)
Genes (36): ADNP, XRCC1, RFC2, IDH2, MORC3, UNG, NUP37, NBN, CA9, DIAPH2, GTF2I, HSPBP1, HMGCS2, STARD10, PEX1, WAPL, OGA, UROD, GNA13, SLC16A1, SRC, SCAP, NCOR2, GPA33, NAA10, F11R, CBX3, EPHB2, SMARCAD1, PPIP5K2, CTDP1, SMARCA5, NUP85, CES2, CHDH, PPFIBP2

Column: JEM_20180823_TableS3.xlsx-Table_S3B-Unnamed_1
Caption: Table S3 (Excel file)
Genes (34): PPIP5K2, UROD, STARD10, CHDH, WAPL, UNG, CBX3, SCAP, NUP37, F11R, GTF2I, MORC3, GPA33, SMARCA5, CES2, RFC2, PEX1, CTDP1, PPFIBP2, GNA13, HSPBP1, SRC, SMARCAD1, NBN, HMGCS2, ADNP, IDH2, NAA10, CA9, DIAPH2, OGA, NCOR2, EPHB2, NUP85

Column: JEM_20180823_TableS5.xlsx-TableS5B-Unnamed_1
Caption: Table S5 (Excel file)
Genes (335): CXCL1, TRIM7, IFI30, IDO1, TFAP2A, SLAMF8, CXCL16, CDC42SE1, THBS2, PLAUR, DNAAF3, TRIB2, IL1RN, AGR2, RIGI, PMAIP1, H1-2, PRF1, DPP4, WARS1, TFDP1, UBD, DPYD, IFI6, INHBA, KCTD1, STAT1, CALB1, EPPK1, SFRP2, RNF19B, MICB, MCM10, IRF7, GBP1, TNC, GAS2L1, GZMB, ZIC2, HSPA1B, IFI44, FCER1G, DUSP5, ETV5, IFIT3, PPP3R1, RASL11A, LY6E, LCP2, AQP9, PLK2, CTHRC1, MT2A, JAK2, APOBEC3G, SRSF6, SLC2A5, OSR2, E2F7, FBXO6, COXFA4L2, FPR2, OSM, FN1, COL10A1, CD163, EIF5A, MMP3, HSPA1L, CLEC5A, NTM, ADAM12, SPP1, IRF1, SLC18B1, S100A9, MIX23, KLK10, SERPINE1, GAD1, CMPK2, RAB12, HLA-DMA, SOD2, FRAS1, CTTN, CASP2, TYMP, ADGRG6, EGFL6, C1orf162, APOC1, SLC2A14, AIM2, SELL, TMPRSS3, FPR1, FCGR2A, BOD1L1, ADAMTS2, SNRNP48, ANP32E, PRRX1, MBD1, PLLP, SCD5, CXCL6, CHP1, PARD6B, MX1, PROK2, PLAC8, GZMA, DUSP4, PLAU, GZMH, PLA2G4A, ZNF618, GPNMB, ISG20, CD274, CXCL5, HSPA4L, ASPH, CHI3L1, PRPF39, ALOX5AP, SFXN1, ZC3HAV1, ERO1A, ENO2, BCAT1, DOCK5, EIF2S3, SLC11A1, TAP2, MCUB, CDCA2, MT1E, PIWIL1, GNLY, GBP5, CLEC2B, PSIP1, TAP1, CD74, STC1, LAPTM5, PSAT1, BST2, FSCN1, HSPA6, MT1G, RHOF, RGS2, ITGB2, LYZ, ALYREF, ANKRD37, COL15A1, PI15, MRC1, CA2, BCL2A1, TNFAIP6, MAFB, POLR3G, CD86, MS4A4A, GBP2, APOE, KCNK1, MT1X, FANCD2, COL11A1, MT1M, MTA2, SLC4A11, ICAM1, F5, SETSIP, CXCL9, HSD17B2, MCM4, UPP1, TARP, CXCL10, GPR84, SLC2A3, FPR3, SYTL1, AMFR, SLC16A14, PTPRR, REG1B, PLA2G2A, IGF2BP3, OAS2, MNDA, MT1H, BAG2, C5AR1, HOXC6, TNFSF13B, HS6ST2, REG4, AHNAK2, SKP2, TMEM45A, MMP12, IL24, IBSP, SULF1, TNNT1, PTGS2, HLA-DPA1, CXCL13, SLCO1B3, BAG4, FBXL16, C1orf174, HLA-DMB, ADM, SENP5, CCL18, HLA-DRA, DOCK4, POSTN, SEMG1, HOXD1, CXCL8, STRN3, CD14, CTSL, TGFB1, TREM1, SOCS3, USP18, PBK, SLC7A11, COL1A1, IFIT1, ARL4C, MUC1, SECTM1, HAVCR2, DENND1A, CCAR2, CHAC2, CD8A, MUC5B, NKG7, SHMT2, UBA6, TNFAIP2, FCGR3B, GBP4, FCGR2B, ANXA10, CCDC68, DDIT4, ISG15, TAGAP, HLA-DRB4, EHD1, CHST15, TRNP1, SPOCK1, BMAL2, SERPINB2, RPL22L1, SOX8, SGPP2, HLA-DQB1, FAM114A1, PLAAT4, LAMP3, RAPGEF6, PIK3AP1, NAA15, HLA-DQA1, ASPHD2, CXCR4, TNFSF9, BGN, GREM1, RSPH1, PFKP, IFIT2, MMP1, G0S2, GCNT3, PSMB9, NUTF2P4, HNRNPL, GAS1, BIRC3, CCL3L3, RASGEF1A, PNMA2, UBE2L6, SLC43A3, SPHK1, RAMP1, IL6, CDC6, TFF2, HLA-DRB5, IFI44L, CCL5, CIMAP1B, BICD1, COL1A2, NCF2, IL1B, EGLN3, HCAR3, CXCL11, ULBP2, LOX, AIF1L, KISS1R, CCL2, TYMS, RSAD2, CCL4, FOXD1, SDR16C5, B4GALT1, MYRF, DHRS2, CCL8, MT1F, HPSE, CRIP1

Column: JEM_20180823_TableS5.xlsx-TableS5B-Unnamed_2
Caption: Table S5 (Excel file)
Genes (135): ARID3A, TOB1, CTSV, ERP27, SGK2, BTG3, CEL, PFDN4, ZFTA, CRIPTO3, SMOC2, PPP1R14D, SPINK1, GSPT2, PLA2G12B, REEP1, SRPX2, FAM217B, ABCB4, DDC, LAPTM4B, TSPAN6, CKMT2, ASCL2, ISX, DACH1, GPR15LG, PAH, PLCB4, FITM2, SATB2, COL9A3, PPP1R14C, AREG, RNF157, LY6G6F, ZMYND8, APCDD1, ACSL6, PMEPA1, ASXL1, PDK3, SAMD12, RUBCNL, ELAVL2, AXIN2, NPTX2, PLAGL2, MAP7D2, QPRT, PTPRO, IFNLR1, CXCL14, IHH, TAF4, C8orf33, NOL4L, ACOT8, AMACR, GAS2, PCK1, PTPRD, SHROOM2, GGH, CDHR1, SLC35D3, AGT, SYNE4, ACE2, TPX2, DDX27, CPNE1, SLC26A2, GPR143, FAM3B, FABP1, FGGY, OSER1, RNF43, CACNA1D, PRAP1, CFTR, AURKA, NELFCD, PRR15, TCFL5, KHDRBS3, WIF1, PIPOX, ATP9A, MUC12, TTI1, PPP1R3D, GPR160, DPEP1, ID1, PIGU, COCH, FARP1, SOWAHA, PROX1, MEP1A, ABCB1, ZDHHC9, GNG4, SUSD3, UBE2C, DIDO1, PABPC1L, VAV3, MUC20, CYP4F3, ST6GAL1, CYP2B6, SLC19A3, ABAT, EREG, DNAJC6, MYRIP, CCL20, POFUT1, EPDR1, SLC5A6, CHN2, KRT23, IL22RA1, HUNK, TLE2, SLC26A3, NCR3LG1, LDLRAD3, CDX2, PM20D2, A1CF, TMEM97

Column: JEM_20180823_TableS5.xlsx-TableS5B-Unnamed_3
Caption: Table S5 (Excel file)
Genes (233): JCHAIN, GPR15LG, FRMD3, TSPAN1, CCN6, SPINK1, AQP3, TNFRSF11A, UGT1A3, KLF4, DSC3, PPP1R9A, S100P, CLCA1, SDR16C5, GALNT8, APOBEC1, RHOBTB3, CHST4, ACER2, LRRC31, SLC28A3, LRATD1, GCNT3, MOGAT2, NXPE1, FAM221A, ARX, SI, PRKACB, QPCT, CARMIL1, RNF186, SAMD5, RAB26, CRACR2A, NSUN7, CLDN2, SAMD12, SYTL1, PTGER4, SCGB2A1, TFF1, CTSE, NME7, ATP8B1, IL1R2, LAMA1, CPS1, PCSK1, SLAIN1, CCL24, IQGAP2, BCL2L14, TACSTD2, LEFTY1, RNF183, BCAS1, PGAP1, LYZ, GALNT4, TCF12, MMP28, PROM2, DNAJC12, FMO5, VSIG2, WNK4, DEFA5, NOX1, LRRC19, HYAL1, MUC4, RARRES1, CDC42EP5, SLC16A9, L1TD1, FCGBP, PCCA, ASRGL1, IGFBP2, NR3C2, DNASE1L3, ZDHHC2, SAMD13, GPRIN3, SMAD9, KLK11, NTN4, ADH1C, PDZK1IP1, SLC44A3, PLD1, ACVR1C, LRRC66, ATOH1, CLRN3, RETNLB, KLK12, MB, LCN15, SIDT1, TOB1, ARFGEF3, FOXA3, SULT1B1, SLC35A1, NAT2, CACNA2D2, SLC39A8, STX19, PIGR, CYP39A1, AGR2, NR1H4, ST3GAL4, RAP1GAP, SLC6A14, FGFR2, SYTL2, AXDND1, KLK1, REG3A, GALNT7, DUOX2, NPDC1, PLA2G4A, SLITRK6, TC2N, WFDC2, AKR1B10, ZG16, SCIN, COXFA4L3, CA12, RASD1, C2CD4A, SBSPON, CAPN9, MUC2, RNF125, SERPINB5, GABRP, ADGRG6, SLC60A1, ST6GALNAC1, FAM3D, DAAM1, FRZB, STXBP6, SPINK4, CASP1, NOSTRIN, BCL2L15, ARL14, EPHA4, SLCO1B3, SYTL5, OLFM4, DUOXA2, ANG, LCN2, REG4, RAB27B, ACSM3, UGT1A1, AXIN2, CA8, TCN1, RGS13, SLC44A4, PPP1R36, GUCY2C, HEPACAM2, TFF3, WDR72, SMIM31, AKAP7, NXPE4, TRPA1, HMGCS2, CREB3L1, SPATA18, DEFA6, CCL28, TBX3, AKAP19, SCG5, PLCB4, AOC1, GSTA1, C4BPB, MIA3, NEDD9, ADTRP, SLC28A2, SERPINA1, ELAPOR1, GPA33, CRYM, PROM1, CKB, LYPD8, SLC3A1, ADH6, DMBT1, GIMAP2, MLPH, CWH43, AGR3, ANXA13, PTGER2, SMIM14, KRT20, B3GNT6, HSPA2, SELENBP1, MRAP2, ZBTB7C, POU2AF3, RHBDL2, GNE, CYP3A5, TCEA3, CHST5, C9orf152, PRUNE2, SLC4A4, FFAR4, ATP8A1, ME1, UGT2B15, ITLN1

Column: JEM_20180823_TableS5.xlsx-TableS5B-Unnamed_4
Caption: Table S5 (Excel file)
Genes (665): SPOCK1, DKK2, TIE1, LRCH2, DPYSL3, COL5A2, NREP, ADGRL2, PTPRS, FAM171B, C4B_2, BCAT1, PLEKHO1, JAM2, ADGRA2, COL16A1, AMOTL1, TAGLN, COL6A1, COX7A1, MDFIC, BASP1, RGS2, LMO3, ATP8B2, SNURF, OGN, CHI3L1, SPARCL1, C11orf96, MAP1B, COL8A1, NHSL2, TNFAIP6, SGCE, SERPINF1, PRKG1, CDK14, IGFBP6, TMEM45A, MYL9, GREM2, CH25H, ADAMTS12, AGTR1, ADAMTS2, MRC1, DDR2, RAB31, TNFRSF19, LEF1, CD36, FZD7, COL1A1, SPP1, PLXNC1, AKAP12, SFRP4, FKBP7, ISM1, FBXO32, SFRP2, TPM2, C3orf80, MFAP4, MXRA7, PTGIS, VCAN, CCDC88A, GPX7, LRRC32, CYBRD1, PECAM1, DACT1, APOC1, SLC24A3, MAB21L2, VIP, HMCN1, TCEAL3, IL1R1, MEDAG, CCL2, CSRP1, RHOJ, PDE5A, ISLR, WWTR1, RAB34, CCDC80, SLC2A14, CSGALNACT1, LBH, LTBP1, NEGR1, CACNA2D1, ATP1A2, GLT8D2, ID4, CCL11, CPXM2, COL8A2, CERCAM, CCDC69, SOBP, EFEMP2, NRP2, FILIP1, RTN1, HSD17B6, ZNF423, OLFML3, APOD, CRYAB, TSC22D3, AQP1, PCP4, RBPMS2, PHLDB2, ENPP2, PALM2AKAP2, COLEC12, GUCY1A1, SPARC, DCLK1, TPSB2, INHBA, ADAM12, CRISPLD2, SORBS2, PDGFRL, TUBB6, CD109, FAM13C, MAOB, COL6A2, DCN, LGALS1, MRGPRF, HTR2B, HSPA1B, BCHE, CXCL12, PDZRN3, CCN1, TSHZ3, FXYD6, SMOC2, PLA1A, ANGPTL1, RTL8C, HSPB7, LPL, CYS1, HTRA3, EBF1, PPP1R3C, FOXF2, NNMT, PDZRN4, TIMP2, FAM20C, TFPI, COL4A2, FSTL1, MS4A4A, KCNMA1, PEG3, C1R, LRRN4CL, TCEAL7, CHRNA3, APCDD1, LHFPL6, HOPX, SDC2, CCL19, HIC1, AOC3, RBMS1, CTHRC1, IGFBP5, C14orf132, RERG, ITGBL1, PRKD1, GPM6B, CST1, STOM, OSMR, NEXN, NAP1L3, TMEM200B, MYOCD, EPHA3, PLXDC2, LOXL2, NUAK1, SYNPO2, INS-IGF2, COL18A1, MEIS1, GREM1, RNF217, CTSK, THBS4, COL12A1, CALD1, KLHL5, PPP1R14A, JPH2, SNAI2, PXDN, RCAN2, VEGFC, PCDH7, DACT3, C3, NTM, LDB2, MITF, PLTP, WASF3, CNN1, GJA1, CEL, MMP19, CLIC6, IGFBP7, ASPN, NRXN3, EML1, PCDHB16, OLFML2B, GPX3, TSPYL5, ECM2, ELN, SERPINE2, TRPS1, PXDC1, SLC2A3, MCAM, IGF1, ITGAM, SSPN, PKD2, REEP1, FNDC1, CNIH3, MYO5A, FLNA, APOLD1, MFGE8, NID2, CAB39L, PTPRO, PLAT, CNTN4, PRR16, CLMP, RARRES2, EMILIN1, LTBP2, GLYR1, RAI14, LMOD1, MAP9, ST6GAL2, PGM5, UBE2QL1, MYLK, GJC1, EMP3, COL15A1, BEX4, DTNA, SPON1, TAC1, RSPO3, RBMS3, PTPRM, TCF4, ROBO1, FABP4, ZFPM2, CHST11, TSPAN2, UBE2E2, SUPT20H, PRELP, SELENOM, MN1, GUCY1B1, FILIP1L, CFHR1, ZNF880, LAMA4, CHRDL2, EGR2, DKK3, LIMS2, CCL21, MSN, HSPB8, TWIST2, FIBIN, TSPAN18, KIF26B, RASSF2, FAT4, TFPI2, CAP2, TPSAB1, TRPC1, GPC6, RGS4, GNAL, PDGFRA, ZNF532, PBX3, ANTXR1, COL14A1, PRRX1, SOX7, NXN, FBLN5, CYP1B1, RUNX2, IGDCC4, NDN, TGFB1I1, RORA, NLGN4X, GAS1, SETBP1, SPON2, BNC2, VIM, ADH1B, C8orf88, HYCC1, PDLIM7, CSGALNACT2, TCEAL2, STMN2, CDO1, LSAMP, CYGB, NRP1, PDGFC, DCBLD2, PIEZO2, JAM3, PBX1, NOX4, ABCA8, ACTA2, LOXL1, EFS, MAP4K4, DMD, SLIT3, MEOX2, ANOS1, PDGFRB, SLIT2, DES, GPR155, CPXM1, ANK2, S1PR3, FBLN1, NKX2-3, STON1, CXCL14, MASP1, MEF2C, SERPING1, SRPX, ZBTB16, CD93, ARMCX2, FST, HEG1, TTC28, KLF12, COL4A1, MPDZ, CFH, RASSF8, DPT, GNB4, PMP22, TMEM35A, CYYR1, DPYD, GNG2, LY96, IRAG1, PI15, FEZ1, CAVIN2, ABI3BP, THY1, TNFSF4, TWIST1, ENTPD1, MFAP5, CD163, C1QTNF3, RAI2, GNG11, TUBA1A, BOC, BICC1, RDX, GLI3, THBS1, COL3A1, GFPT2, POSTN, C7, RNF150, RASL12, VSIG4, TMEM200A, RGMA, JCAD, FZD8, ANXA6, ZSCAN18, SYNM, KCNMB1, MNDA, SCN7A, ZCCHC24, A2M, CAVIN1, GHR, PLPP4, MLLT11, CNRIP1, FLRT2, LRRC17, SERPINE1, CPA3, SGCD, F13A1, FRMD6, CES1, COL6A3, GPNMB, THBS2, ADGRD1, SMARCA1, NAV3, EFEMP1, SPATS2L, PRNP, POPDC2, BGN, HACD4, CHRDL1, COL10A1, TUSC3, NOTCH3, CAV2, TIMP3, COMP, PALLD, OLFML1, RFTN1, FGFR1, ZNF521, CDON, CEP15, KCNE4, MRC2, CAVIN3, FBLN2, MGP, CLSTN2, AHNAK2, CPED1, AKT3, CLIP4, BHLHE22, SCHIP1, FBXL7, MS4A7, MXRA5, CASQ2, SVIL, GASK1B, PCOLCE, PTGDS, APOE, PALMD, TMEM119, PPP1R12B, TMEM204, CDKN2B, FRY, ARL4C, CFL2, MAF, STEAP4, LAYN, PNMA8A, GPM6A, ARMCX1, GULP1, FBN1, EPYC, NIBAN1, CHST15, DEPP1, MCC, CMTM3, SAMD4A, ITIH5, DSE, ACKR1, SYNE1, MAN1C1, DTX3, AXL, FNBP1, TCEA2, GLIS2, FN1, CLU, ARL10, GAS7, MYH10, DIXDC1, PLN, LATS2, RECK, PDZD2, TMTC1, PAPLN, CDH5, CDH19, DOK5, PRKAR2B, WIPF1, MRAS, ALDH1A3, SULF1, CDH11, MYH11, TMEM47, TCF21, MMP11, ACTG2, MAMDC2, LUM, SFRP1, JAZF1, MOXD1, ITGA5, DLC1, SCRG1, DCHS1, LARP6, PDE1A, CILP, FERMT2, PDLIM4, RUNX1T1, ECRG4, SORBS1, MFAP2, ZEB2, PRICKLE1, KIRREL1, FOXF1, AMIGO2, MXRA8, TTC7B, OLR1, NR2F1, GLIPR1, TBC1D9, LRRC15, KANK4, COL1A2, CCN4, SCUBE2, CAV1, HTRA1, RBP1, SIRPA, GPRASP1, PRICKLE2, CRISPLD1, KANK2, C1S, COPZ2, PTGER3, RFLNB, SRPX2, CBX6, TNS1, ADGRF5, MSRB3, RGS5, PDK4, COL5A1, ADAMTS1, CCN2, EDIL3, PCDH18, FHL1, BHLHE41, ATP2B4, GXYLT2, OMD, IGFBP4, SCG2, TSHZ2, GEM, EDNRA, MMP9, MEIS2, TGFB1, ZEB1, CLIP3, MMP2, GPX8, GPR161, PDE3A, SYNC, MAGEH1, LOX, CCL18, PMEPA1, WFDC1, NID1, C1QTNF5, SMTN, AP1S2, MAP1A, CLDN11, HSPB6, CLIC4, TAFA5, FOXP2, RHOQ, EMCN, GSDME, LAMA2, SHISA2, FAP, AEBP1, PDLIM3, DIO2, PARVA, GRP, MSR1, FZD1, EPDR1, VCAM1

Column: JEM_20180823_TableS2.xlsx-TableS2B-Unnamed_1
Caption: Table S2 (Excel file)
Genes (21): ID3, LGR5, RAI2, FCGBP, SMOC2, ADAMTS14, AXIN2, ATOH8, SMOC1, KRT20, TFF1, CA2, FABP1, VAV3, MTMR11, CKB, ASCL2, HPRT1, BMX, SLC2A3, ASIC1
